Paper: PMC4415307
Source: Rummagene, which extracts columns of genes from supplementary tables. Genes are given as human symbols even where the study used another organism, and not in the table's order.

Column: fpsyt-06-00059.nxml--Gene_symbol
Caption: these 217 genes, 113 genes were down-regulated (Table 4) and 104 were up-regulated (Table **5**)  Up-regulated gene expression (top 50)PDK4CYP1B1MIR21TLR4TLR8RIN2TLR7IFNGR1FKBP506FAM198BPTPROADAMTS5SLITRK4FKBP15FOLR3IL2IL8R1STEAP4ATP6V1AFBXO30NFATC2LOC203274TLR1PLA2G4ASPATA5L1EMP1FPR2NR3C1WSB1TMEM49ADAM9SGMS2FCGR1A///FCGR1CWLSTFECLOC100506828MGST1P2RY13HHEXFRAT2HPFCGR1BFBN2ST6GALNAC3GPATCH2DSC2
Genes (40): ADAM9 ADAMTS5 AFG2B ATP6V1A CXCR1 CYP1B1 DSC2 EMP1 FBN2 FBXO30 FKBP15 FOLR3 FPR2 FRAT2 GASK1B GPATCH2 HHEX HP IFNGR1 IL2 MGST1 NFATC2 NR3C1 P2RY13 PDK4 PLA2G4A PTPRO RIN2 SGMS2 SLITRK4 ST6GALNAC3 STEAP4 TFEC TLR1 TLR4 TLR7 TLR8 VMP1 WLS WSB1
